Source: Rummagene, which extracts columns of genes from supplementary tables. Genes are given as human symbols even where the study used another organism, and not in the table's order.

Genes (582): TICRR GNG10 BOK AQP9 MTARC1 KRT23 IL1RN DACH1 CNTNAP3 IL23R TMCC2 SPINK8 EFNA5 MOCS1 PAGE2B ERV3-1-ZNF117 CLDND2 SAMSN1 HBE1 ASPH MCF2L2 BASP1 MINDY4B EPB42 ZNF365 SLC8A1 BIRC5 TARM1 BUB1B IL1R1 ALOX15B DOCK4 PLIN5 NMNAT2 GPR84 TMT1B MGAM2 TPRG1 FAM110C TMOD1 GRB10 ARMH2 LRRK2 ACSL4 MCM10 PROS1 FASLG C11orf91 LLGL2 CFAP58 PFKFB3 CEBPD MYO1B G0S2 CAPN11 VIT ETV7 PCYT1B CACNA2D2 COL5A1 RNF144B ABHD12B SLC1A3 WDFY3 LRRC43 CA1 ERBB2 CERCAM CD24 PNPLA1 KEL SKA1 LGSN SLC11A1 OLR1 CDC25A CXCL10 CKAP2L IGF2BP3 SIPA1L2 C1orf226 DRAXIN CRISPLD2 KRT72 CALHM5 FABP6 PROK2 CLEC5A GPR141 SNX10 MMP9 NRXN2 KRT73 ADM GADD45A FGF13 IRAK3 H2BC18 CHIT1 HMMR NAV3 RAB36 BCL2L1 ORM1 NFIL3 SOD2 GPR160 CPEB4 GPR27 CNTNAP3C KANK2 DENND2B ANLN S100A9 CNR1 HYCC2 SMPDL3A IL13RA1 KLHL2 E2F8 KCNE1 CEACAM8 EHF SLC28A3 KIAA0825 BATF2 SHROOM4 HCAR2 SMTNL1 GRINA GPR153 CD55 COL5A3 CCDC71L SYNDIG1L DNAJC25-GNG10 DCANP1 FFAR3 LYVE1 PDZD4 SIGLEC5 KL NFKBIA DMTN SLC5A9 KCNH7 LTK RNF175 YOD1 PLIN4 EXO1 SLC51A SEMA6B COL9A2 SGSM1 GYPA GPER1 OXTR EPHA2 CARMIL3 AGAP1 SPATA1 PRF1 SKA3 UTS2 STRADB GPR42 C4orf50 IL1B FHAD1 MGAM FSTL4 ADIPOR1 HAL SYCP3 OPLAH CYSTM1 INSC ARMC12 MAPK14 MAOB ARG1 METTL27 RAB7B ANXA3 ANOS1 SLC1A7 INHBA RHAG BMX EGLN1 CRISP3 KRT1 GMPR REPS2 LCN2 DGKK ECHDC3 P3H3 DMC1 MAB21L3 OLFM4 TRIM58 NKG7 SRPK1 ADGRG3 F5 ASPNAT S1PR5 IPMK ELANE NABP1 CALD1 S100A8 SULT1B1 MAOA SPON2 PRKG1 SERPING1 H4C8 XIRP2 ARVCF NAMPT SCART1 CDK1 B4GALNT4 SGIP1 PRSS35 RETN ARHGEF37 EIF2AK2 ROPN1L GCA FBXL13 SRGN IL1RAP CRYM IQGAP3 MXI1 GPR146 SOX13 ITGA7 IL17RE RNF10 PTPRN TOP2A CDCA2 SLC4A1 MND1 C4BPA NFKBIZ TRPV5 UPB1 KLF1 MBOAT2 TCN1 CDCA5 CTSG PLSCR1 LY6G6C EBF4 CENPA FNDC3B ORM2 TRPM6 NECAB1 AP3B2 OR4F16 PLEK2 CHPT1 LRRC70 PADI4 IGFBP3 NEIL3 HEPACAM2 SCT FPR2 TNNT1 ZFYVE28 MGP TSPOAP1 CLEC10A PCDH1 GYG1 PAK6 DIAPH3 INHBB CEACAM1 PSTPIP2 ARHGEF28 KLF5 CD274 PPP1R3B ADGRB2 RMI2 KREMEN1 PYGL NAIP CIMAP2 MEGF9 IHO1 BPGM SPTA1 LIM2 FKBP5 ERFE ALOX5AP SLC4A10 TNS1 PLOD2 GBP6 CDC20 AIM2 HPR PLXNC1 DEFA3 HOPX COLQ ADAM12 LIPM CKAP4 CR1L ADGRE1 PHF24 CDC6 ZNF117 MKI67 KIF14 JAKMIP2 ENHO IGSF10 TLR5 B3GNT5 DEFA1B TACSTD2 CEACAM4 DMKN LY96 MME ASPM RAI14 DEPDC1B HROB DKK3 KCNJ2 ABCA13 MCTP2 AOC1 COL6A2 CROCC2 GUCY2C SMAP2 DCAF12 FCAR KIF2C MS4A3 RAP1GAP GK3 CLVS1 B4GALT5 STEAP4 PTGDS TDRD9 NR4A1 SLC25A37 MYO10 SIAH2 CDC45 PFKFB2 LGR6 PHC2 NCS1 TPST1 COX6B2 TRIM6 GINS2 SNCA RAB3IL1 ZNF608 SOX6 UCHL1 NUAK1 CYGB KIR2DL1 AURKB NIBAN1 S100A12 LMNB1 NTN4 BTNL3 SLC2A3 HRH2 ADGRG1 TNFAIP6 ACHE HP DLG5 TM4SF19 ADAMTS2 A4GALT GNLY DYSF LRG1 PODN SPTB YBX3 CYP4F2 FLT1 CLEC4D OR2T8 CD160 ANKRD22 ETS2 MAK FLT3 PCLAF LIMK2 NMUR1 PRRT4 MCEMP1 PLEKHF1 LTF GZMH CYP2E1 CD177 MMP8 KIF4A CXCL1 FAS CD207 GFRA2 IL18R1 RALB NLRC4 FCGR1A SLC2A14 NSG2 NRN1 SLC6A9 GABRR2 FGFBP2 CLSPN LINGO2 CNTNAP3B XK ALAS2 CLEC4E DEFA1 NECTIN2 FHDC1 SLC26A8 DDX60L ZDHHC19 RASSF6 SLC22A4 CREB5 DUSP1 ST6GALNAC3 RRM2 TPBG MARCKS NSG1 CA4 PRDM5 GK CSNK1A1L EPHX4 FCRL6 COLGALT2 CNGB1 KNDC1 SH2D4A MANSC1 PPARG CPD GLRX5 LOC102723475 DEPDC1 KIR2DL3 UBE2D1 DNAH17 OSM BPI LGALSL GSDMA GBP1 ITGA9 CEP83 PDGFRB SCAMP5 SPC25 QPCT VNN1 IRS2 P3H2 LRRN1 DSC2 HSPA4L CAMP CASQ1 SH3PXD2B BUB1 OR2W3 NBN BCL6 CTBS B3GAT1 CDT1 DLGAP5 MXD1 SERPINB10 BAMBI IL1R2 CEP55 PRSS23 AJM1 SCARF1 AHSP RNF149 ATAD3C SLC6A8 MELK HJURP ANKRD9 TLR2 DHRS9 LRRC2 DAAM2 OLAH CAPN13 ARHGAP29 RTN2 MIMS2 MPO ACSL1 PGLYRP1 FZD4 SLC4A3 DTL NSUN7 FEZ1 LPCAT2 KCNJ15 CACNA1E NACAD CR1 PPP2R2B COL17A1 ZNF438 FAM8A1 CTSE GALNT14 DEFA4 NEO1 SELENBP1 VNN2 TTK PBK ALPL H4C4 KRT5 RORC B3GALT2 OSBP2 FAT4 CCNB2 BCL2A1 TROAP ERG OSBPL6 SRPX2 SOCS3 HECW2 SPATC1 CLIC3 PRRG4 GYPB TMEM252 TPX2 HCAR3 KLHDC8A CASP5
Column: 10067_2025_7574_MOESM9_ESM.xlsx-Sheet1-RNAseq_DEGs_of_SJIA

Genes (146): B4GALT5 BCL2A1 CAMP CXCL1 PDZD4 GLRX5 B3GALT2 HMMR SLC25A37 PAGE2B SERPING1 NRN1 RETN FGFBP2 CREB5 ASPM MBOAT2 CEACAM8 SLC2A3 BPGM TNFAIP6 PLEK2 PGLYRP1 FPR2 KIF4A GYPB MPO CTSG CEP55 TMT1B SELENBP1 GPR84 BCL2L1 SULT1B1 TMOD1 GPR146 CEACAM1 GADD45A XK OLFM4 ADGRE1 DYSF SLC1A3 TCN1 HEPACAM2 SERPINB10 MANSC1 PROK2 GYPA TNS1 MCEMP1 LGALSL CR1 LRG1 DSC2 IL1R2 S100A12 LCN2 SIGLEC5 SIAH2 OR2W3 SLC4A1 TOP2A KLF1 ALAS2 MGAM RNF10 RRM2 GMPR ORM1 MIMS2 OLR1 MMP9 ERFE MND1 OSBP2 ABCA13 DEFA4 NFIL3 SNCA YOD1 CD177 ARG1 INHBA ADGRG3 MXD1 DEPDC1B SOD2 CYSTM1 DACH1 DLGAP5 ADIPOR1 TMCC2 RAP1GAP FCGR1A FGF13 G0S2 TDRD9 ADM PROS1 HP PYGL BPI CLEC4D S100A9 AQP9 YBX3 CD160 GK SLC22A4 SLC26A8 ELANE TRIM58 EPB42 KRT1 CDCA5 STEAP4 AHSP BIRC5 SOCS3 CRISP3 DMTN BCL6 ANKRD22 LTF CR1L STRADB SLC6A8 NAMPT CA1 DCAF12 PLOD2 MMP8 KCNJ15 ANKRD9 ACSL1 FHDC1 MKI67 MXI1 SOX6 PRSS23 CENPA PCLAF IL1B DTL ANXA3
Column: 10067_2025_7574_MOESM9_ESM.xlsx-Sheet1-intersection_DEGs_of_SJIA

Genes (1160): SDK2 COX6C SEMA6B LONRF2 LAMP3 UBE2T ARPP21 UBXN10 IL5 HRH4 HBA2 ARRDC4 RAB32 TEDC2 ATF3 C1orf116 PRC1 BEND7 FSTL1 H3C7 PADI4 GRIP2 C12orf75 KLRC4-KLRK1 CCR3 CNTNAP3C KIFC1 EXOC3L1 SCD GNGT2 LOC102724877 NLRC4 CLSPN PGD C5orf47 GNB3 FSTL4 KIF15 PRSS33 CD24 JUP PCLAF BASP1 ARHGAP11A IFIT2 H4C2 NEBL SRPX2 RUMY1 SH3RF2 SOD2 H3C12 SLC40A1 PMCH JAKMIP1 DEPDC1 THBS1 SAPCD2 RSAD2 CXCR6 SERPING1 ATP1A4 CHI3L2 SLC51A H3C1 SERPINB1 H2BC7 CDC20 LOC400499 SLAMF8 RP1L1 CD8B2 KAZN HSPE1 APCDD1 DLG3 PACSIN1 ITGB5 H4C15 SPATA6 HBB IGFBP2 LTBP1 GLB1L2 MELK CD3D CLC H1-3 H4C4 DCLRE1A CREB5 HBG1 CACNB4 C4BPA CDS1 LOC112268070 SPATC1 C1QB EPHB4 PTTG1 BRCA2 SIGLEC8 CDC45 BTG3 ADORA3 PLOD2 RACGAP1 PYDC5 PLIN5 SIRPA CA8 VLDLR CR1L PSME2 H1-1 ADAMTS2 CRYBB3 CCNB1 SCGB1C2 BIVM RTN1 FHL1 GRIK5 CNTNAP3B DSG3 RNASEH2A OR56B4 SMTNL1 CSF2RA BMX SMPDL3A DEPDC1B IRAG1 LRRC70 MDGA1 LYVE1 MYCN RSPH14 H2AC12 NECTIN1 LY6E ERICH3 H4C13 JAM3 BIRC5 ZNF705A CACNG6 IMPA2 PIMREG MYADM ZNF684 C8orf88 GTSF1L CTDSPL ABLIM3 SCN9A LMNB2 KLRK1 ASPNAT CLEC2A IL32 ZNF185 MAP1A ZBP1 LOC105375112 TP53I11 H3C10 RMDN2 EGF LPCAT2 NOSTRIN ISL2 DPEP2NB NAT8 RETN CNTNAP3 DNAAF4 DLGAP5 IFI44 FEN1 PFKFB3 PDCD1 GCSAML FGFR2 SAMD4A GINS2 H3C6 PLEKHF1 RFLNB APOBEC3H HES1 DEFA4 CSF2RB POPDC1 CRISP3 ANKRD2 H1-4 ORM1 H2BC6 INKA2 IL21 KPNA2 OTOF PRDM5 ELAPOR1 SFRP2 BUB1B-PAK6 KIF3C H2BC15 ADGRE1 CTTN CDC20B PGA5 SH2D1A TTC16 UBE2C OAS3 FOLR3 NPDC1 GZMK PTGS1 RDM1 KIF18B CDT1 FGFBP2 SULT1B1 CAMKK1 LY6G6F-LY6G6D SLC49A4 SCUBE1 GCKR NME1 EOMES SACK1D MKI67 CCDC102A CFAP45 GNAQ HIP1 UPP2 MT1X FASLG TOGARAM2 LGALS12 RAB3C CD177 CDC42EP2 SEC14L6 PDGFRA GTSF1 TMPRSS3 RTP5 RAC3 ADGRE2 SIGLEC10 STAC CEP55 AQP10 ACP3 ZNF467 MUC19 SLAMF7 STXBP5L ACOT7 SPARC GBP4 OR52W1 FABP6 H2BC17 FRY ADGRE3 DHFR CCDC170 XCR1 LOC112267968 CASS4 HEY1 FDXR GALNT14 POGLUT2 FAM111B UGT2B11 MYO3B H2AC21 VSIG10 FANCI CENPU SPATS2L OAS1 JAML IFNG RGS1 CENPN PRKAR2B LYAR TGFA SORT1 CCL5 IGF1R HESX1 KIF14 AOC3 TRIM49D2 VMO1 PTGES PARPBP E2F8 MCM3 PI4K2B NCAPG POC1A CMTM5 CCL4 CALD1 NMNAT2 PROS1 ALOX15 CD1C AGAP1 PCOLCE2 AGRN VIT P2RX6 PLIN4 MGAM2 WDR76 NTSR1 OR4F3 CNKSR3 CD1B CTRC MMP8 DNAI3 IFI44L NEK2 MT2A CFAP161 SEC14L5 CCNF P2RY13 CD160 PGAP1 CALHM6 MFAP3L MS4A3 AGMO MSRB3 APBB2 C4orf50 RD3L CEBPE DYTN PCNA RTP4 MYCBPAP TSPO HERC5 PPP1R17 LRG1 SHROOM4 CDR2L ANKRD45 H2BC3 ABCG5 IFI27L1 H4C3 OAS2 NSUN7 PYGL MCM2 SH3TC2 IL5RA ADGRG1 LMTK1 CNTN4 CCL23 RCVRN IFI27 PGLYRP4 CENPF TUBG1 KCNH3 TREML1 XAF1 H4C11 ABCC3 LYPD4 IDH2 DACH1 SLC7A8 STRIP2 MMP1 SLC25A10 NDST3 ADGRG3 ANKUB1 STAP2 FBN1 PCSK6 GTSE1 APOBEC3G PLA2R1 TTK WDFY3 CAMP CAV2 NCKAP5 SKA1 DYNLT2B LRP1B SGO2 WASF3 ADRA2A DSCC1 GFI1B ITGA2B KCTD14 TMEM51 OPLAH TMEM119 H1-5 ATP9A TAAR1 HPR ORC1 RELN SELP LEFTY2 KCNE1 KIF20A CD70 NLRP12 BPI PLAAT3 H2AC4 ZWILCH CYP1B1 TLR3 TG IFIT1 TSPAN9 SLC12A8 HBG2 DGAT2 SEMA3D NME8 H3C15 TRAIP TAGLN2 RNF182 GGT5 INSC MMRN1 SPON2 ABHD12B ASPM BST2 HDC MYO10 MMP9 H4C6 GINS3 XRCC2 CENPH TUBB2A CCNA2 RFC4 CD3G TLR7 PPARG CSNK1A1L TIMP1 TRPA1 KLHDC7A SIGLEC9 C1QC C1QA HTRA1 UBE2S CSF3R CTCFL BEND2 PGM5 FABP5 CXCL5 CDC25A ZNF219 ELOVL7 CCN3 BSND RUMY4 BOLA3 CDKN3 FRMPD3 ACRV1 CEP15 MSC LEFTY1 MAML3 RSPO3 PTPRU CLRN1 H2BC13 POLQ ABHD2 HMMR TNR TGM3 IRAK3 PPARGC1A H3C11 H2BC8 CNN1 RGL1 S100A8 GLB1L3 H2AC11 TCN2 CDKN2A CYP7B1 IFI35 ZDHHC19 F13A1 ARHGAP6 H2BC14 PTAFR GRB10 MPZL3 GEM SPMIP5 SCG5 CDK1 PDLIM4 CYP4F12 ST6GALNAC3 NQO2 MICAL2 TREM1 CCL2 NECAB2 DAAM2 CPD KIF11 MRC1 VNN2 RASGRP4 CYYR1 LMNA CCDC150 GNAZ SIGLEC1 H2AC14 DTHD1 SLC9D1 KLF7 OXER1 MAOA PIF1 TIPE3 SYTL2 IL36R LAP3 GREP1 NUSAP1 CHMP4C EVC IL12RB2 CKAP4 KIF18A SPINK8 PPP2R2B SORL1 IL33R TAS2R39 SLC45A3 H2BC9 CAVIN2 CCNB2 CCNE1 FAM124B TRIM64B TARP LRRC20 GALM MPZL1 HELLS H2AX CKAP2L LAG3 IFI6 SCGB1C1 H2BC10 KCNH7 SLC35G3 MECOM HP H4C14 NPTX1 A3GALT2 CXCL10 BOLL IER3 H2AC16 ST6GAL2 RFX2 HSPA12A DNAH2 SHOC1 MCM7 TRIM71 CDCA7 STEAP4 DEFA1B IFIH1 CDCA8 KRT13 RPL3L SPX IRF7 E2F7 FBXO5 PROKR2 BACE2 FAM167A HSP90AA1 PF4 GPR17 ANPEP H2AC7 AMPH CR1 PLEKHH2 RPS6KA2 LYPD5 OIT3 PLAAT1 ADAMTSL2 CLIC3 KLRC1 CYP19A1 STMN1 ROPN1L HBD PRF1 TIMD4 LYPD8 DLC1 LOC105377015 ZWINT DHCR24 RAB44 FBXO39 CENPE ADAMTS5 CKS1B AMPD3 HASPIN NUF2 KLHDC7B MGAM CMPK2 CCDC89 PEAR1 CENPW SLC1A2 CADM1 HGF HPDL JCAD FST TDRP SMPD3 MT1E MINDY4B SYT17 NPR3 TPX2 VNN1 LTF THBD LILRA5 SCRT2 DTL SERPINB2 EZH2 EVC2 HJURP DYNC1I1 PFKFB2 ACCSL MSR1 C5AR1 TICRR RGS7 SAMD9 GDF15 SHOX2 COLEC12 HTR3A PDE3A COL4A1 ALPL CMTM2 KLRD1 ECT2 TUBB1 PLK1 H3C3 PLBD1 VSIG2 LY6G6F CIT PLK4 SLFN12L BFSP1 H3C14 THSD7A IL1R1 CD1E NR4A2 CYP11B1 GZMA ORC6 NKG7 IGSF23 GP9 PNPT1 KIF21A TBX21 NEFH ITGB3 GNG11 MYCT1 SMIM43 PAQR4 CCDC34 RAD51AP1 ETS2 CCR5 CMBL BRIP1 KLF14 H2AC8 TIMELESS SLC44A3 PRR11 MYL9 NR6A1 LOC102724971 SPAG5 KIF7 ARAP3 TIMM10 SLC28A3 SLC11A1 RRM2 AJAP1 CARMIL3 SPC24 GNLY RTN3 NDC80 CLEC2L ZNF385B TLR8 TDRD9 PGLYRP1 PRKG1 LYPD2 KNL1 ARHGAP20 SDC3 FCGR2A ITPRIPL1 DHX58 GLOD5 H2BC11 CYSTM1 CD8B GZMB CKS2 TROAP PLAAT2 GINS1 B3GNT5 KL CROCC2 GMNN TERB2 GUCY2C LST1 SDC2 UGT2B28 PPM1H AURKB PPA1 DUSP2 RNF141 BUB1B VANGL1 TRPC6 IRS2 ULBP3 H2BC5 GZMH H3C2 KIF19 RORB L1CAM PAQR5 OIP5 LIN7A EPOP LPAR4 TUBB3 BEST3 ITGB4 FBXO43 ENPP3 MCOLN3 CD300LD F2R NAMPT H4C1 RHEBL1 IGSF6 CDC14C F5 ITIH3 PSMD14 EPSTI1 EXO1 MCEMP1 TSPAN2 CCDC167 BMPR1B ESPL1 S100A9 FPR3 PLS3 ETV7 VSTM4 LAMB4 KCNB1 LIM2 NIBAN1 FAM3D MAD2L1 H2AC15 THEMIS PF4V1 SAMD3 RRM1 CDC6 TMIGD3 SLC2A10 ZMYND15 KREMEN1 KIF2C LSMEM1 SEPTIN5 EEPD1 TFF3 TSHZ3 LOC112268260 MANSC1 CPA3 PHF24 CEACAM1 CLDN9 PYHIN1 PIK3R6 CFAP46 CATIP PLAAT4 TGFBR3 ZNF683 MAOB GP1BB LGALS3BP LIF NRXN1 CIP2A IL1R2 ANXA9 LCN8 P2RY6 NECAB1 NCAPH ANXA10 CLDND2 HES4 SOAT2 WDHD1 ERC2 PGPEP1L ATAD2 DMC1 H2AC17 PARP12 H3C13 PHLDA3 PDE6H SH3BGRL2 MND1 PRSS41 ACOT11 RYR2 OASL PCYT1B TMEM171 H4C8 RNF152 LRRCC1 KIAA1671 CENPA GGTA1 MCM10 GGCT GBP1 EDARADD CCNJL SHCBP1 PGA3 TYMS DSCAML1 UCHL1 VSTM1 HERC6 CYP2J2 VPREB1 PTGDR2 STYK1 DPEP2 CDK15 RPS26 H2AC25 CENPI GSTM1 S100A12 HMGB3 SEPTIN4 TUBB2B ALOX5 CACNG8 SLCO1C1 BCL2L14 RUMY3 MCM4 GINS4 SPDL1 MYO6 GADD45A PKMYT1 ANKRD34B LOC102723475 RUBCNL FCRL6 UNC80 ABHD5 DSC2 SERPINB10 PI3 ADAMTS3 FAM151A HOPX IFIT5 ARMC3 TOP2A RAB36 NRGN PLPPR2 TSPEAR ANKRD63 GAS7 OLIG2 TAS2R40 SLC22A14 CDCA3 RAB3D PLB1 ANXA3 PLEKHG1 CCDC28B SCN7A IL1RAP RUFY4 CXCL16 DPEP3 FCER1A EPB41L4B MFSD6L COL4A2 CTLA4 OSBP2 ASXL3 EIF2AK2 MEIS2 CCDC194 SKA2 CDH2 H3C4 IGFL2 C19orf33 ZNF385D NEURL3 CACNA2D1 MPIG6B ROR2 LPL KIT SCD5 PSMA4 COL5A1 CDCA5 BEX3 SLC27A2 OLAH PBK SEMG1 KCNK5 REPS2 GK3 KIF4A S1PR5 ARHGAP11A-SCG5 CHEK1 RBBP8 INHBB H3C8 ITGAX USP18 SMC2 PPBP HPGD DNAI2 CXCL6 PHLPP1 NKAIN2 CACNA1D PGA4 FABP2 PLAAT5 PLA2G2C GFI1 COL27A1 EPHB2 C2 XPNPEP2 RPL39L PLPP2 H4C9 CDCA2 LIMA1 MOCS1 RUMY2 ADARB2 MDK PROK2 C1orf216 PSAT1 TRIM6 NACAD TIGD3 H2AC13 HOXB4 H2BC26 GPR84 MT1F MPP1 MCM6 PDGFC LIPH KLHL2 SDSL OTX1 CMKLR2 SIRPB1 KIF23 CD93 GLT1D1 PMP22 CENPM MX1 GFPT2 ADA AURKA TRPM6 IL34 PSMA8 ESM1 DNTT CAMK1D CD2 ACE2 HRH2 ARG1 TFPI GYS2 SPC25 TNIP3 ADAMTS14 CDC7 IFIT3 TMEM92 CMKLR1 SLC24A3 TRIP13 SPP1 FAM170B ESCO2 CD8A ISG15 BUB1 GRAMD1C CAPN13 SLC35D3 DDX60 IGFBP3 GCA MIPOL1 SLPI PNMA6A MCOLN2 ANGPT1 PKP2 ANLN LCTL GML MBOAT7 CAPN11 PANX2 TRAPPC3L CRYZ CD38 OLIG1 LURAP1L TBXAS1 H4C12 SYTL4 GYG1 C1orf21 TPST1 CD9 ARHGEF40 SGK1 DIAPH3 AP3B2 OR4F16 PADI2 ARHGAP11B IGLL1 NABP2 BCL6 FAP S100P TMEM106C RAD51 TCF19 ACSM1
Column: 10067_2025_7574_MOESM9_ESM.xlsx-Sheet2-RNAseq_DEGs_of_KD

Genes (420): ASPM IER3 TTC16 KCNH3 ECT2 TRIP13 CR1L XRCC2 PANX2 BUB1 S100P UCHL1 CALD1 IFI35 CTDSPL IRAK3 IFIT2 ZNF219 C2 IL1R1 TSPO ISL2 SOD2 GADD45A CEBPE CPA3 BIRC5 LYAR GRB10 BASP1 CR1 PADI2 MBOAT7 HPGD ELOVL7 DCLRE1A NTSR1 CYP2J2 SLPI NLRP12 DGAT2 NPTX1 KLRD1 EOMES ANPEP C4BPA PF4V1 RAB32 MPP1 CDC25A H2AC13 SIGLEC9 ZNF683 HRH2 DAAM2 SH3BGRL2 RRM2 GALNT14 TPST1 NQO2 SIRPA SERPINB2 AMPH ADGRG1 CTTN CEP55 H2BC17 CAMP PCSK6 ATP9A SH2D1A ABHD5 IL1RAP H4C15 INSC TLR8 CYYR1 CENPA CTRC LILRA5 H2BC6 SLC24A3 ACP3 ANXA3 HDC CD300LD VPREB1 HGF SERPING1 RNF141 LOC400499 KIT JAM3 CEACAM1 ORM1 CSF2RA CLDN9 PGLYRP1 ZMYND15 REPS2 KREMEN1 VLDLR VNN1 S1PR5 ITGA2B LSMEM1 AP3B2 CCNB2 DEFA4 MMP9 NPDC1 PI3 CD2 ARAP3 TIMP1 MANSC1 FGFBP2 EIF2AK2 CD93 H2BC5 P2RY13 EPSTI1 H4C2 ALOX5 KLRC1 VSTM1 CDT1 MMRN1 CRYZ H2BC8 PLB1 MELK PIK3R6 HMMR TGFBR3 RAB36 LRG1 THBS1 H3C14 GTSF1L ABHD2 JAML PDGFC DTL LPCAT2 F5 TAGLN2 PYHIN1 IGF1R KLHL2 H3C13 RTN1 MYADM TGFA C1QB CAVIN2 KCNK5 USP18 PFKFB3 PTAFR DSC2 ADGRE1 ETS2 VMO1 CHI3L2 GZMK H3C4 SPARC TBXAS1 SAMD9 VNN2 ST6GALNAC3 SPON2 BPI AGAP1 DLGAP5 IFNG SERPINB10 SULT1B1 MCM10 STEAP4 PGM5 NRGN DEFA1B CD3D ARG1 TIGD3 LST1 C1QA AQP10 CHEK1 H2AC8 PCYT1B NECAB1 SPDL1 HIP1 CMBL TARP IGFBP2 CD8B PHLPP1 CKAP4 SLC40A1 HP ADGRG3 PROS1 IL36R IL1R2 PDE6H PACSIN1 IMPA2 KIF3C PLEKHF1 CLIC3 OASL CPD ETV7 CCDC102A FCGR2A ZNF185 THBD GFI1B WDFY3 IGSF6 PTGDR2 PEAR1 MYO3B CDC20 LIN7A IRS2 H2AC17 C1orf21 HJURP E2F7 ARRDC4 ABLIM3 TSPAN9 GAS7 H2BC11 GZMA BMX LIMA1 CYP1B1 RETN CXCR6 H4C14 PPARG SYTL2 PMP22 SMPDL3A IFI27 DLC1 H2AC7 ITGB3 SELP GYG1 PFKFB2 SKA1 CDC45 ZWINT CCL23 RAB3D CDCA5 ANKRD34B GFI1 TCN2 CMKLR1 PLPP2 GNAQ LAG3 C5AR1 DACH1 RNASEH2A TRIM6 PGD CMTM2 ITGB5 CCDC28B SIGLEC10 PRF1 CDCA2 LGALS3BP ABCC3 F13A1 ESPL1 CAPN11 CAV2 MYO10 PPP2R2B CDR2L TDRD9 THEMIS KL CMTM5 H2BC7 VSIG10 SERPINB1 GNLY ITGAX PLBD1 MSRB3 PIMREG AURKB CD1B IRF7 FOLR3 CD160 NME8 GCA SLC9D1 INHBB PADI4 GZMH KCNE1 CSF3R CNTNAP3 FCRL6 GNG11 CCN3 FASLG OXER1 H3C10 H2AC11 PTGS1 NSUN7 NLRC4 TSHZ3 SCGB1C1 CD1C ABCG5 CASS4 ZNF467 MAML3 H2AC21 SLC11A1 SORT1 FHL1 TREML1 CDKN3 C1QC GBP1 KLF7 MCOLN2 MYL9 SIRPB1 PLAAT4 H4C11 TFPI TFF3 GPR84 PROK2 CCNJL CSF2RB PCOLCE2 RASGRP4 CD3G NCAPG PLA2R1 POC1A TREM1 SEPTIN4 CXCL16 TSPAN2 CFAP45 SLC51A SLC49A4 KIF15 OPLAH NAMPT TOP2A MGAM LMTK1 FCER1A RCVRN CD8A TRPM6 RFX2 GP9 UBE2C PYGL H2AC4 CREB5 MCEMP1 ROPN1L IL32 OLAH TIPE3 CD177 NIBAN1 KIFC1 ZDHHC19 PLPPR2 TP53I11 ARHGEF40 EGF NKG7 HOPX LY6G6F PLOD2 DHCR24 SAMD3 RTP5 ADGRE2 SHROOM4 TUBB1 SORL1 CYSTM1 SAPCD2 PPBP BCL6 H4C4 BIVM GZMB SYTL4 H3C7 GLT1D1 S100A12 ALPL H4C8 LTF
Column: 10067_2025_7574_MOESM9_ESM.xlsx-Sheet2-intersection_DEGs_of_KD

Genes (219): LPCAT2 IL1R2 MCEMP1 S1PR5 IRS2 LOC102723475 DEPDC1 SMPDL3A NIBAN1 TTK GALNT14 MINDY4B NLRC4 CAPN11 MANSC1 LRG1 GRB10 HPR OR4F16 NECAB1 SULT1B1 MS4A3 TDRD9 AP3B2 DEFA1B CDC25A CLDND2 OSBP2 S100A9 ZDHHC19 MGAM2 SRPX2 NMNAT2 HOPX LYVE1 PFKFB2 PLOD2 HRH2 STEAP4 SOD2 CYSTM1 SPATC1 PROS1 DEFA4 ADGRG1 CROCC2 CPD CKAP2L RETN COL5A1 CNTNAP3 C4orf50 KREMEN1 AGAP1 DIAPH3 CDC45 WDFY3 TOP2A PPP2R2B KIF14 KCNH7 BUB1 SLC51A MAOA CLIC3 H4C4 TPST1 DACH1 CR1L GCA PBK PRKG1 EIF2AK2 PLIN4 PCYT1B EXO1 CDK1 CSNK1A1L FASLG MMP9 SLC11A1 GZMH DLGAP5 PYGL CDT1 PLIN5 SEMA6B NSUN7 MAOB HJURP PRF1 PLEKHF1 PGLYRP1 PADI4 NAMPT ASPM MND1 SHROOM4 B3GNT5 TRIM6 SMTNL1 ORM1 DTL MMP8 LTF ETV7 IL1R1 DEPDC1B MELK MKI67 CLSPN PHF24 SERPING1 BMX KIF4A BCL6 E2F8 NACAD SLC28A3 GUCY2C GNLY DMC1 FCRL6 TRPM6 INSC IL1RAP ADGRE1 MCM10 GYG1 CDCA2 CD24 MYO10 UCHL1 ARG1 VNN1 CNTNAP3C BASP1 TICRR PRDM5 INHBB NKG7 FSTL4 CKAP4 MOCS1 FGFBP2 CALD1 GADD45A GPR84 VNN2 SPON2 ADGRG3 CEP55 ASPNAT VIT CARMIL3 CEACAM1 LIM2 SKA1 RAB36 OPLAH OLAH SERPINB10 CNTNAP3B BUB1B HMMR CXCL10 PPARG AURKB S100A12 KL TROAP ROPN1L FABP6 C4BPA KCNE1 BPI ETS2 ALPL CD177 KLHL2 CAPN13 H4C8 GBP1 CD160 MGAM CAMP HP CCNB2 PROK2 GINS2 PFKFB3 CR1 RRM2 IRAK3 CREB5 ABHD12B GK3 CDCA5 CDC20 PCLAF DAAM2 TPX2 SPINK8 BIRC5 CENPA KIF2C LRRC70 CRISP3 ST6GALNAC3 ANXA3 REPS2 CDC6 ADAMTS2 IGFBP3 S100A8 SPC25 F5 ANLN DSC2
Column: 10067_2025_7574_MOESM9_ESM.xlsx-Sheet3-RNAseq_SJIA_KD_inter

Genes (53): CR1 CR1L MMP9 SULT1B1 PROK2 S100A12 DSC2 CAMP GADD45A ANXA3 PGLYRP1 GPR84 MGAM CD177 BCL6 BIRC5 DACH1 RRM2 PYGL ORM1 SERPINB10 CENPA DTL HP MANSC1 SOD2 CDCA5 PROS1 RETN FGFBP2 ADGRE1 IL1R2 SERPING1 PLOD2 CREB5 LRG1 TOP2A LTF CEACAM1 DEFA4 CYSTM1 DLGAP5 TDRD9 HMMR CD160 ASPM MCEMP1 NAMPT CEP55 ADGRG3 STEAP4 ARG1 BPI
Column: 10067_2025_7574_MOESM9_ESM.xlsx-Sheet3-SJIA_KD_RNAseq_array_overlap

Genes (247): SOCS3 KLRC3 PLOD2 SPARC CHI3L1 H2BC8 DYSF TOP2A MXD1 GLT1D1 ASPM PINK1 F13A1 IL1B PLA2G7 GPR84 P2RY14 FOS GUCY1B1 AQP9 ADGRE1 SELP FURIN ELANE ALOX12 NCF4 MPO BCL6 MANSC1 H2AC8 RNASE3 ALDH1A1 TNFRSF21 CAMP CENPA TNFAIP6 CDKN3 PEAR1 SOD2 CD1C MPP1 SERPING1 B4GALT5 PROK2 ORM1 NFE2 KCNJ15 RNASE2 KLRD1 LGALSL CREG1 CEACAM6 RNF24 CXCR1 TSPO ADM SERPINB2 HSD3B7 H2BC21 NR3C2 S100P YOD1 CXCL1 OLR1 BIRC5 IFI27 EIF1AY ACP3 ELOVL4 LCN2 CUX2 FAM20A CD177 PF4V1 H2AC18 PPP1R15A CLEC4C ABCC4 PYHIN1 ASCC2 CTSD MS4A4A CACNA2D3 TCN1 LILRB3 SIAH2 TMCC2 CLU SUCNR1 FAR2 RHD RUNDC3A STRADB BST1 MMRN1 TGFBR3 FGF13 HP EGF FHDC1 PDZD4 CETP PYGL H1-2 H2BC6 LRP10 FGFBP2 THBD ITGA2B TMEM158 FOSB STEAP4 SLC26A8 PRSS23 CREB5 IL1R2 ZFP14 FGF9 DLGAP5 SH2D1B HK3 MARCHF2 DSC2 TMEM176B GADD45A ACSL1 PROS1 C1QB CR1 ANK1 CLEC1B CDA FCER1A BPI FNBP1L VWCE ODAD4 ANKRD22 BEST1 SYTL2 FPR2 NFIL3 XK TAL1 CXCL8 LTF SIGLEC5 NTNG2 CEACAM8 DEFA4 ARG1 GK CLEC4D HMMR MMP9 RBPMS2 TDRD9 H2BC5 CMTM5 FRMD3 H3C10 NRN1 RTN1 KLRB1 IL18RAP MYL9 FCGR1A SLC1A3 CEACAM1 ANKRD9 FFAR2 IFITM3 FOLR3 HLX NAMPT MSRB1 ABLIM3 CR1L TSPAN5 LGALS2 CEBPE TIMP1 SRXN1 SLPI EGR1 NRGN ASGR2 SLC22A4 CEP55 FCGR3B TRIB1 BCL2A1 DTL CDCA5 C1QA ITLN1 PLBD1 CMTM2 TREML1 PGLYRP1 SERPINB10 RRM2 KLRF1 DACH1 MBOAT2 RHOBTB1 H2BC7 UBALD2 SCO2 CYSTM1 SERPINF1 OASL TNFRSF10C OLFM4 FES H2BC12 S100A12 CTNNAL1 RETN ARG2 ELOVL7 CA1 FBXO6 FPR1 TMT1B KLRG1 GRN RHCE RAP1GAP HEMGN RIOK3 ABCB1 SULT1B1 B3GALT2 PTGDR CD160 GZMK CTSG ADGRG3 MYBL1 MCEMP1 ANXA3 SLC2A3 LRG1 MGAM G0S2 SLC25A37
Column: 10067_2025_7574_MOESM9_ESM.xlsx-Sheet3-array_SJIA_KD_inter

Genes (136): PRDM5 KREMEN1 INHBB PROK2 NECAB1 MMP9 MS4A3 DEFA4 REPS2 RAB36 ADGRE1 TRPM6 BASP1 CYSTM1 KLHL2 STEAP4 HP MGAM CALD1 FABP6 VNN1 FSTL4 OSBP2 SLC28A3 DEFA1B MANSC1 IRS2 CR1L PPARG DSC2 ARG1 NIBAN1 CD24 LOC102723475 ABHD12B PLIN5 CNTNAP3C TPST1 ETS2 PCYT1B DACH1 GRB10 CR1 WDFY3 CREB5 PRKG1 MAOA SERPINB10 PLOD2 VNN2 SEMA6B PHF24 TDRD9 PADI4 INSC CKAP4 DAAM2 SMPDL3A HRH2 ZDHHC19 CD177 SLC51A KCNE1 NAMPT GPR84 GADD45A BCL6 GCA OLAH SOD2 ANXA3 OPLAH MCEMP1 KL ALPL SPATC1 PFKFB3 MYO10 LRG1 NLRC4 CAMP BPI CNTNAP3B SULT1B1 LTF SLC11A1 MOCS1 SHROOM4 IRAK3 CNTNAP3 LRRC70 MAOB NMNAT2 IL1R1 LYVE1 RETN CSNK1A1L ORM1 CAPN13 PYGL CEACAM1 MINDY4B CRISP3 LPCAT2 MMP8 B3GNT5 CPD ADAMTS2 MGAM2 C4BPA PLIN4 PFKFB2 S100A9 HPR AP3B2 OR4F16 ADGRG3 PROS1 CAPN11 GK3 IL1R2 SRPX2 NSUN7 ROPN1L ST6GALNAC3 S100A12 KCNH7 PGLYRP1 S100A8 BMX F5 IL1RAP GYG1 GALNT14 SPINK8 GUCY2C
Column: 10067_2025_7574_MOESM9_ESM.xlsx-Sheet4-RNAseq_SJIA_KD_up_inter

Genes (40): PROS1 BCL6 PROK2 STEAP4 CREB5 ARG1 CAMP GPR84 MANSC1 CEACAM1 MMP9 MGAM SERPINB10 GADD45A PLOD2 RETN BPI ADGRG3 TDRD9 IL1R2 NAMPT ANXA3 SOD2 DEFA4 ORM1 PGLYRP1 CD177 DACH1 PYGL CR1L LRG1 DSC2 ADGRE1 SULT1B1 HP CR1 LTF CYSTM1 MCEMP1 S100A12
Column: 10067_2025_7574_MOESM9_ESM.xlsx-Sheet4-RNAseq_array_up_inter

Genes (201): H2BC12 GPR84 S100A12 CLEC1B SLC2A3 FRMD3 BIRC5 CENPA DACH1 ASGR2 TNFRSF10C FPR1 SUCNR1 MCEMP1 KCNJ15 RNF24 GUCY1B1 CAMP RHOBTB1 H2AC8 CLU H2BC8 PGLYRP1 IFI27 TIMP1 H1-2 ANKRD9 H2AC18 NTNG2 GLT1D1 LTF CXCR1 HMMR LRP10 PINK1 H3C10 YOD1 H2BC6 MPO PROS1 DLGAP5 FAM20A SIGLEC5 CDA TMEM158 TNFAIP6 CTSD BPI ELANE OASL NFE2 XK MMRN1 NFIL3 BEST1 CR1 ARG1 DYSF BCL2A1 LGALSL TMCC2 ITGA2B TOP2A RNASE3 TAL1 SERPING1 PF4V1 FES CMTM5 FAR2 MSRB1 DEFA4 FBXO6 SELP EGR1 RETN RHD CREG1 ALOX12 EIF1AY CTNNAL1 EGF FGF13 ORM1 B4GALT5 SLPI CDCA5 GRN TMEM176B ABCC4 PROK2 STEAP4 SIAH2 ACP3 RNASE2 MXD1 RRM2 GK ANKRD22 ANXA3 ASPM TRIB1 CEACAM8 F13A1 SLC26A8 S100P HLX CETP PPP1R15A MPP1 MMP9 ADGRG3 CYSTM1 TDRD9 ADM CLEC4D FCGR3B MARCHF2 CEP55 BCL6 GADD45A C1QB RIOK3 H2BC5 ARG2 CTSG IL1R2 PLOD2 NRN1 SERPINB10 CD177 LCN2 SLC22A4 FFAR2 ELOVL7 CEBPE FOLR3 SLC1A3 NAMPT PEAR1 FNBP1L MS4A4A DTL CXCL1 PYGL AQP9 RAP1GAP CEACAM1 TSPO H2BC7 SRXN1 IFITM3 PLBD1 UBALD2 TMT1B RHCE SERPINB2 THBD FCGR1A ACSL1 OLR1 HK3 CDKN3 SPARC IL1B FURIN MBOAT2 LILRB3 CR1L CREB5 BST1 ANK1 C1QA SOCS3 MGAM NRGN CMTM2 RBPMS2 DSC2 H2BC21 CEACAM6 FPR2 MYL9 HSD3B7 TCN1 OLFM4 SULT1B1 SCO2 TREML1 LRG1 SLC25A37 ABLIM3 SOD2 ADGRE1 NCF4 HP FOS CA1 MANSC1 FHDC1 G0S2
Column: 10067_2025_7574_MOESM9_ESM.xlsx-Sheet4-array_SJIA_KD_up_inter

Genes (22): FASLG CLIC3 CLDND2 NKG7 CARMIL3 GZMH GNLY HOPX VIT AGAP1 CXCL10 S1PR5 PRF1 PPP2R2B C4orf50 PLEKHF1 FCRL6 ADGRG1 CD160 FGFBP2 SPON2 LIM2
Column: 10067_2025_7574_MOESM9_ESM.xlsx-Sheet5-RNAseq_SJIA_KD_down_inter

Genes (33): RTN1 KLRB1 TGFBR3 MYBL1 CUX2 FGFBP2 CD160 PYHIN1 KLRF1 NR3C2 KLRC3 PLA2G7 B3GALT2 PTGDR CD1C PRSS23 ELOVL4 PDZD4 FGF9 KLRD1 SH2D1B SERPINF1 CLEC4C CACNA2D3 FCER1A ALDH1A1 ABCB1 GZMK TNFRSF21 LGALS2 KLRG1 SYTL2 ZFP14
Column: 10067_2025_7574_MOESM9_ESM.xlsx-Sheet5-array_SJIA_KD_down_inter

Genes (54): ANK1 TMCC2 CDKN3 MYBL1 NTNG2 TRIB1 GRN CTSD TMT1B ADM MMP9 TSPO UBALD2 FURIN HMMR CENPA GADD45A PPP1R15A LCN2 TGFBR3 BCL6 SLC22A4 FOLR3 MCEMP1 RNF24 TOP2A DLGAP5 MSRB1 EGR1 CREB5 LRP10 MXD1 IFITM3 SYTL2 SOCS3 SLC25A37 SRXN1 RRM2 ANKRD9 B4GALT5 TIMP1 TDRD9 ABCC4 FOS SOD2 ACSL1 CDCA5 BEST1 MPP1 BCL2A1 NFE2 SIAH2 LGALS2 FBXO6
Column: 10067_2025_7574_MOESM10_ESM.xlsx-nodes-name

Genes (53): HMMR TIMP1 FBXO6 TMT1B LRP10 MMP9 CDCA5 ADM MXD1 NTNG2 TMCC2 TGFBR3 SIAH2 GADD45A CENPA ANK1 CDKN3 ABCC4 IFITM3 SOD2 TDRD9 LCN2 MSRB1 SRXN1 TOP2A FOS ACSL1 DLGAP5 TRIB1 RRM2 FURIN BCL6 ANKRD9 CTSD MCEMP1 MPP1 SYTL2 TSPO BEST1 FOLR3 SOCS3 UBALD2 SLC22A4 BCL2A1 RNF24 CREB5 MYBL1 SLC25A37 LGALS2 B4GALT5 EGR1 PPP1R15A GRN
Column: 10067_2025_7574_MOESM10_ESM.xlsx-edges-to

Paper: PMC12518476 (part 2 of 2)
